Paper: PMC10048155
Source: Rummagene, which extracts columns of genes from supplementary tables. Genes are given as human symbols even where the study used another organism, and not in the table's order.

Column: genes-14-00673.nxml--Genes_NCBI_Record
Caption: using five different algorithms, including Bestkeeper, NormFinder, geNorm, ∆ CT analysis, and RefFinder analysis (**Table 4**)  Expression stability ranking of candidate RGs as per BestKeeper, NormFinder, geNorm, ∆CT, and RefFinder analysisGeometric Mean of Ranking ValuesPPP6R1CCDC97ACTBEPHA2β2MGAPDHEHD3
Genes (8): ACTB, CCDC97, EHD3, EPHA2, FABP5, GAPDH, PPP6R1, RUNX2
